Paper: PMC10908104
Source: Rummagene, which extracts columns of genes from supplementary tables. Genes are given as human symbols even where the study used another organism, and not in the table's order.

Column: 13000_2024_Article_1473.nxml-Table_2-Biomarkers
Genes (6): CD14, TARDBP, GRN, MFGE8, NEFL, CCL2
